Paper: PMC7963185
Gene lists read by software from the paper's tables and supplementary files (Rummagene). Names were converted to human gene symbols, whatever the organism studied; row order is not kept.

Column: cancers-13-01167.nxml--Correlated_Expression
Genes (9): BCL2, CD44, MITF, MMP2, NME1, PMEL, S100A4, S100A9, S100B

Column: cancers-13-01167.nxml--Unnamed_0
Genes (26): B2M, CALR, CANX, ERAP1, HLA-A, HLA-B, HLA-C, HLA-E, HLA-F, HLA-G, MICB, PDCD1LG2, PSMB10, PSMB8, PSMB9, PVR, RAET1E, RAET1G, RAET1L, TAP1, TAP2, TAPBP, ULBP1, ULBP2, ULBP3, VTCN1
